Paper: PMC11615787
Gene lists read by software from the paper's tables and supplementary files (Rummagene). Names were converted to human gene symbols, whatever the organism studied; row order is not kept.

Column: ADVS-11-2404188-s001.docx-0-Protein
Genes (41): ANO3, CFB, CMC2, CRHBP, CSMD1, CTU1, DCAKD, DDC, ENOX1, FRS2, FSTL1, GFM1, GRIK4, HECW1, IFT25, IPO13, KHNYN, LMTK3, LYN, MAST1, MCM3AP, MED22, MT-CO3, NCOA5, NELFE, NOP16, NTAQ1, OPTN, PPOX, PPP6R2, RAI1, RAMP1, RER1, RIN1, SCO1, TAF6, TANC1, TAOK3, UAP1, WDR83, ZGPAT
